Paper: PMC10500271
Source: Rummagene, which extracts columns of genes from supplementary tables. Genes are given as human symbols even where the study used another organism, and not in the table's order.

Column: pnas.2221405120.sapp.pdf-0-Unnamed_0
Genes (5): AXIN1, TRPM4, ZMIZ1, MSI2, SMARCA4

Column: pnas.2221405120.sd04.xlsx-Table_S5_Genes_with_gain_of_5h-Unnamed_2
Genes (270): PRRX2, IFT140, RFX4, SLC17A1, SCAF4, SLC17A6, SLC9A9, TMEM260, MYO18A, CREBBP, ARPC5, LPIN1, TBCK, CFAP20DC, OLR1, LMBR1, HYDIN, RNF34, ATP2A2, ZBED8, R3HDM1, WFDC9, TMEM255A, LUZP1, MFSD6, WDR27, SLC35D4, RHPN2, MTA3, ATP2C2, PRKAR2A, JAZF1, TLK1, KIF1B, ZNF512B, SLC25A24, EXO5, TMEM225B, ZNF536, IFT80, HK1, CATSPER3, IMP3, PNKD, SMARCA4, OTOA, TRIM5, ANKFN1, TRPM4, EFR3B, ATP6V1E2, AXIN1, NUSAP1, SLU7, PCP4L1, IDE, TVP23C-CDRT4, EPB41, BCL2L14, GPR180, RAP1GAP2, NPIPB4, MEIKIN, PCMT1, SIRT5, DOCK2, CDC25A, CEP89, EPHX2, NSD1, PKNOX2, LTBP1, CRLF3, ARSG, DENND6A, CSNK1A1, ROBO1, ZNF268, DNAH7, NRG1, CYP27C1, OR56A3, OPTN, INTS4, FNBP1, NOL10, AGPS, TCAIM, ASMTL, LARGE1, SCNN1A, OPCML, PCDH19, LAMA1, ACSL6, RBPJ, BRIP1, ADCK1, PLXNA1, TBC1D8, BORA, KCNMA1, SPATA31H1, SLC35D2, TERB1, DHRS7B, SLC16A12, TVP23C, WDR12, SCAMP1, TENM2, UCK2, PSME3, SHANK2, RUSC2, NAALADL1, ATF2, REN, SNX1, FHAD1, TK2, DPP6, PEBP4, UBXN2A, UBXN4, AK8, NSD2, HSPA8, ACOX1, SUN5, MTX2, TNS1, APBB2, DLGAP1, C17orf113, MUC7, ZNF544, ZNF638, LGI1, NAV2, YWHAZ, KLHL11, ITGB4, VWF, MVB12A, MRPS28, MSI2, SLC6A13, FHIP2A, KLRD1, BLVRB, TPD52, PPRC1, IFTAP, SPOP, NRXN3, PCBD2, APBB1IP, CPEB3, BAZ1B, CSE1L, LIMK1, ARHGAP28, PDZD2, ZBTB35, NSFL1C, IMMP2L, PRSS27, SPATS2, RBL1, PRKCI, C17orf75, LTBP3, DRC1, DESI2, ZNF655, SPIDR, COG6, CELF1, UNK, ZC3H8, MAP3K20, TGDS, SLC25A16, CBFB, ZMIZ1, ZNF8, NSUN6, TMEM94, LRRC8E, SENP2, CDH23, LUC7L3, PITPNM2, WWOX, TMEM132B, USP48, PRUNE1, MPHOSPH9, TM9SF2, MKLN1, ZNF207, MSN, LARS2, PPHLN1, CFH, ARL15, AAK1, NOL11, RBKS, RGL1, TTLL9, INPP4A, KCNIP1, UBE2L5, EVPLL, ZNF730, GBF1, SPAST, MALRD1, BSCL2, BABAM2, GSE1, SLC35G2, NELFCD, IP6K2, TYK2, DGKD, ZNF385C, BACH1, HEPHL1, FGD4, CDC42SE2, RAB2B, ST14, ANKRD12, NLGN3, CCDC144A, CPLANE1, TMCO1, NEK9, CFAP299, P2RX4, BECN1, ZNF99, OSBP2, ING1, KIF3B, SKA2, CLSTN2, L3MBTL1, NUP155, RNF169, NLK, TRPC4AP, EFHD1, FAM20C, PRRC2C, CCDC192, PLEKHG1, POLD3, UTP6, ASXL1, LRRN4CL, RBM43, COL5A1, QPCT, ADAMTS3, DEPDC4, ZC3H4

Column: pnas.2221405120.sd05.xlsx-Table_S6_Genes_with_loss_of_5h-Unnamed_2
Genes (258): RBFOX1, SH3RF2, NLRP9, ITGA8, CALHM3, SPI1, NEDD9, ADGRV1, LOC102724652, ZPLD1, KCND2, MEF2C, FRY, C2CD5, ULK4, RIMS1, ADIRF, GREM2, USP10, LRRC4C, HAS3, CFAP20DC, PLCB1, EEA1, CD27, MINDY4, IKZF2, RPS10-NUDT3, SLIT3, ERBIN, CARMIL1, NUTM1, SGCD, PPP6R2, LOC102724594, FARS2, KIF26B, SLC20A1, IQCM, ANK3, GALNT18, ECT2L, EHD3, SPATA31A5, DSCAM, MGAT4C, GSK3B, GPR155, LRRC40, FCGR3A, NRXN1, PPP1R7, RNF150, CDC42SE1, ARSD, FNDC3B, SCAPER, PHACTR3, TTC12, ALK, SMG7, POU2F1, SLC41A2, ARHGEF7, LPP, CDIN1, ERC1, FAM178B, CLDN10, MYO15A, CABIN1, WASF1, PTK2, SNRNP200, PARD3B, ITPRIPL1, CLDN11, RAB7B, LRMDA, ZNF470-DT, SGMS1, ADAMTS3, NCF2, PRSS23, BRD4, RAB14, GTF2F2, MTCL2, ZNF226, TRAPPC9, U2AF1, INTS1, LSAMP, CEP112, ME1, NT5DC4, IMMP2L, PPP1R17, TACC2, ATP10B, DZANK1, TMTC4, PRKD1, CCDC181, DDHD2, WRNIP1, CDH13, DPP10, CHMP3, ZEB2, ETNK1, AFF3, STX3, CEP63, OTOG, SLC17A1, CDC73, ARPC2, LMO7, KMT2D, HMBOX1, CLPB, XPR1, GSE1, CTNNA3, FCGR2A, HSP90B1, ZMAT4, CEP152, CR1, RERE, TMEM207, PES1, RBM7, PPP1R3A, TMTC1, LDB2, TBL1XR1, ATG10, AEBP2, SOX5, RARRES1, PDE10A, RBBP6, DCC, COMMD6, MTMR12, TPK1, MAGED1, ME3, ASXL1, KCNN3, ZNF470, KIAA0586, CCDC141, SRBD1, STK33, CCDC33, CDKN1A, MEIS2, CFTR, ARMH4, C2orf76, PASK, C6, CERS6, UCHL3, LRP1B, COX7A2L, ERC2, TRIM64C, HRH3, DCAF6, NELL2, PCDH9, ALG9, C1QTNF7, SLC45A4, ANKH, RNF103-CHMP3, ZNF804B, PREX1, SCGN, TMEM232, ANK2, SIK2, LHFPL4, FANCC, AQP1, RGS7, ALMS1, UBE2D2, POTEF, MET, NR1H4, AMPD3, CCNY, OTOF, GARNL3, COL12A1, ANKS1B, TASP1, GABRR1, AREL1, ERCC6L2, MRPL17, BICRAL, PTPRT, SDK2, ANXA4, CRIM1, GMFB, TRHDE, ITSN2, SLC35F1, WNT2, TENM2, KIAA1549L, MMRN2, RBM38, RIMBP2, COBL, MAML2, NIT2, CRISP3, ABCB10, SRSF11, TTC17, DOCK1, ERBB4, NUDT3, ARHGAP35, CALD1, LRRTM4, ARPP21, UST, APP, JRKL, BMPER, SLC2A13, RNF103, CLCN3, SLC41A3, HAVCR2, ARRDC3, SIGLEC16, PLXNA4, UGT2B7, DYSF, FOXN3, GPC6, INVS, MKX, SULF1, SMAD5, PDZD8, CYTIP, ABCC4

Column: pnas.2221405120.sd06.xlsx-Venn_62-Table_S6_Up_genes_by_RNA-seq_gain_of_5hmC_in_Salmonella_infected_human_enterocytes
Genes (57): LARS2, MYO18A, PSME3, DGKD, SPIDR, LTBP3, SCAF4, BACH1, KIF3B, MSN, ZC3H4, PLXNA1, TBC1D8, RAB2B, WDR27, RAP1GAP2, GBF1, SCNN1A, MSI2, ASMTL, EPB41, UCK2, ST14, DHRS7B, ZNF8, ANKFN1, BLVRB, LIMK1, GSE1, ZMIZ1, NUSAP1, LUZP1, CREBBP, RHPN2, TRPM4, PRUNE1, TMEM94, NSFL1C, TK2, LARGE1, IP6K2, LPIN1, UNK, CEP89, PCBD2, ITGB4, PNKD, ATP2C2, NPIPB4, SLC35D4, TNS1, HK1, PPRC1, TYK2, BABAM2, AXIN1, SMARCA4
